Source: Rummagene, which extracts columns of genes from supplementary tables. Genes are given as human symbols even where the study used another organism, and not in the table's order.

Genes (747): ARPC1A, MTRES1, GNPTG, EPN1, MRPL41, EIF5, CIAO2B, HAX1, NAP1L4, MRFAP1, CINP, PNPLA4, BCL2L13, DYNLRB1, KLHDC10, LSM3, TMEM126B, KIAA0232, GFM2, TIMM22, COMMD9, MRFAP1L1, C11orf98, MMACHC, HMOX2, NDUFA9, ASB1, COMMD7, SRP14, RCHY1, EIF1, ACOT8, FRA10AC1, TOMM7, MOCS2, SUGP1, BABAM1, ZMAT2, TACO1, SNAPC5, MRPL18, PEX10, TMEM14B, MON1A, HDDC3, RNF167, DCTN5, GNPTAB, CAMKMT, MED29, TSFM, TPRG1L, NOMO1, LMBRD2, SKP1, SMIM26, TUSC2, MRPS28, TRAPPC9, TMEM203, COQ3, PEX39, UBL5, TIMM17A, NDUFS6, C1orf52, NDUFAB1, PFDN1, MECR, TIMM17B, SLIRP, UBE2D4, OPA1, NDUFS2, URM1, MRPS10, ZNF787, MRPL58, DPP8, MTX2, PTGES2, ARF5, DTD2, DCTN4, METTL21A, XIAP, PRDX2, MRPL51, NFS1, CCNQ, LMBRD1, METTL26, DDRGK1, SOS2, NELFB, DPM2, TMEM9B, SMDT1, GNPAT, FBXW4, ZFR, SNRNP27, DGLUCY, PIGX, COMMD5, BORCS6, EIF2AK1, KGD4, COX7B, SEPHS1, SNF8, NDUFB8, NDUFB11, OCIAD1, ATPSCKMT, TMA7, FIS1, TMEM129, WIPF2, ADCK1, UBL7, TBC1D14, NTPCR, PSMD4, CRCP, RNF14, BRWD1, F8A1, USE1, ZFAND2A, GTF3C6, NDUFA3, COX6C, PPP6C, SURF1, NMNAT1, MTMR6, CHMP5, NDUFB6, AGPAT3, RNF20, JOSD2, VAPB, COX4I1, NSFL1C, ETFB, ATP5PD, RBX1, TSNAX, MRPL28, YJU2, MAFG, NAPG, EXOSC6, MRPL47, NDUFAF1, DNAJC7, SAMD1, ATP5MC2, NDUFB2, PLA2G12A, MRPL12, MICOS13, POLR2I, UBE2F, ATP6V1D, MRPL55, NDUFA13, NDUFS4, RBM8A, NFKBIB, PITPNA, COA8, SELENOT, TXNL4A, TIMM10, SRP9, NDUFS7, BOLA2B, TMBIM6, ABITRAM, EAF1, BPGM, CCDC25, WDR45B, MRPS18C, SNU13, RPP25L, STAU2, POP7, SNAP29, ISCA2, PPP2R1A, VCPIP1, STARD7, ATP6V0B, GUK1, CCDC47, MRPL20, SURF6, UBE2W, MAPK1, LYRM2, XTBD1, SSNA1, RMDN3, TAX1BP1, AGGF1, MICOS10, SMIM12, CRKL, SSU72, ATP6V1E1, GUF1, GET3, CHCHD1, CHCHD2, PPP2CA, STUB1, PGAM5, LARS2, NDUFV3, TMX2, DMAC1, HSPBP1, CIAO1, LYRM7, MPI, PET100, DOHH, CHCHD4, SMG5, SAP18, RNF220, HSPA9, UQCRQ, DENND1A, BCAS2, MRPL52, PPP2R5C, NAA38, TIMM50, NDUFV2, UBE2D2, EID2, SRR, RRP7A, TMEM126A, UQCRHL, LTAP1, FAM174A, PTGR2, VPS8, CRPPA, C1orf50, POMP, MRPL34, HSP90AA1, THOC7, SNAPIN, RAB5A, TATDN3, GADD45GIP1, COA3, BSDC1, SLC25A11, SLC25A44, DENND10, RNF5, VMA12, PRKAG1, VPS4A, PDE12, ATP5PB, BNIP1, NDUFA1, YIPF4, MCRS1, CD2BP2, CHMP1A, GPATCH4, PEX14, MTIF3, FAM162A, PNPLA8, SENP3, OPA3, MKKS, SRP19, C12orf43, TRAPPC1, RABEPK, NUTM2D, GLRX5, ACOX1, GOLGA7, LAMTOR1, PNPO, MCCC1, IMP3, MPC1, MED11, ATG13, MRPS11, ACTR6, GPKOW, OTUB1, NDUFA6, NDUFAF4, NUDT12, ELP3, TSG101, RBM18, NUDT16L1, PIN4, DNAJC16, NEDD8, VPS72, TMEM167B, NDUFB10, CISD2, UQCC3, LSM4, PDZD11, NDUFA10, MRPL30, BORCS8, SIRT5, ETFBKMT, FOXRED1, ATP5MC1, RMDN1, ATP6V1F, SLU7, ECSIT, MRPS34, AP2B1, NDUFS5, CHMP4B, ARFRP1, RHEB, BAD, ALG14, RAB5B, PARK7, PEX26, BORCS5, CRIPT, UBE2M, MAP2K2, SCAF1, ZNHIT1, COX6B1, MRPL21, UQCR11, PSMB3, SGTA, TRAPPC13, COA5, MRPL35, SLC30A9, SMAP1, ACOT13, TRUB2, TMEM222, TIMMDC1, MRPL2, DIS3L, UBB, DESI1, C19orf53, TOMM40L, NDUFS3, UROS, KEAP1, ATP5MK, BROX, GTF3A, ATP5PO, DCAF11, GLOD4, CCDC28A, SCRN3, ASF1A, TTC1, PMVK, FARSA, MRPS17, LYPLAL1, RNF181, NUDC, BOLA1, ARHGAP5, MRPS24, MRPL27, ZER1, NDUFAF5, IMP4, ARL16, USF2, NDUFAF8, HSBP1, SUPT4H1, IDH3G, CCDC43, AHSA1, MRPS30, MRPS21, DAP3, MRPL24, MRPL16, POLR2E, DCTN2, PDHB, DCTN3, MRPL48, TIMM23, SUGT1, SIRAL1, POLR2J, ETFRF1, EIF4E2, NDUFS8, TIMM21, TRIR, GSK3A, TOMM40, ATP5F1A, HINT1, DNAJC30, DBT, RAB2A, NDUFS1, GLYR1, TAF13, TOR1AIP2, RAB18, NDUFA2, UBE2E3, NAXE, TAPT1, POLR3H, SDHC, SUCLA2, TBC1D13, NDUFC2, METTL2A, TMEM70, TMEM219, MED9, SLC25A26, PSMC4, PDHX, SCAND1, ZNF622, ZNHIT3, UQCC6, PET117, FN3KRP, WBP2, ANAPC13, NDUFAF6, PMM1, WDTC1, MBD3, COX7C, HMCES, TMEM223, SIRT3, EMC7, TXN2, AURKAIP1, ARV1, BLOC1S1, CEBPZOS, PHPT1, MRPS9, MRPS33, ATE1, NDUFB3, PSMD12, RANBP6, MCAT, CLNS1A, NAA60, PFDN6, NDUFB7, SDHAF4, CDC34, ROMO1, ACP1, KIAA0319L, PRDX5, ATP5MF, LSM12, SMIM20, RITA1, ANAPC15, GGPS1, EIF3J, COX7A2, PIK3CB, SNX27, NDUFB5, MPND, EMC8, NDUFV1, EMC2, FXR2, RAB4A, UCHL5, MRPS14, CCDC124, CHMP2A, PDPK1, ATP5ME, RTCA, MDP1, POLR2K, TCAIM, UBL4A, ZNF672, ATP5F1D, TRIM41, ERI3, UQCC1, TIMM8B, TIMM29, HIGD1A, DVL1, NUTF2, DDA1, POLDIP2, STRAP, FIG4, LSM10, RPS19BP1, MON1B, TMEM167A, EXTL3, PSMA2, SLC25A51, NDUFB1, VAC14, TMEM205, COX8A, RTF2, PFDN2, CLPP, FECH, GRSF1, DDX49, TADA3, NMRAL1, INIP, CUEDC2, NUDT2, YKT6, IMMP1L, CAB39, RHOT1, ARFGAP2, FAM149B1, FBXW11, UFC1, MIEN1, MICU2, PPP1R11, MZT2B, PEX16, PEX19, PI4K2A, MRPL50, TPGS1, MMUT, DNAJA2, PSMC3, MRPS35, REEP5, MRPS7, PPID, ATP5MJ, NMT1, EMC3, RUNDC1, ZNF696, RBM48, NDUFC1, NABP2, TMEM250, PSMB6, RAB7A, GDE1, CTU2, WDR13, C19orf25, ZNF24, NDUFB4, EIF3K, STK25, COX16, ELOC, ENDOG, DNAJC19, ENSA, ATP5PF, PTPA, UQCR10, VAPA, TOMM22, MLF2, MRPS23, TSR3, UCK1, MRPS26, SDHB, COX5B, ATP5MG, LEPROTL1, SPAG7, EDF1, SOD1, AP5S1, RPRD1A, TIMM13, PUF60, TXNL1, NDUFA7, TUFM, TRAPPC2L, ERAL1, NDUFA11, GPATCH3, SMUG1, MRPL19, DPY30, HIGD2A, NUDCD2, AK6, TMEM33, C9orf78, TOMM70, C5orf22, R3HCC1, AP5M1, ATP5F1C, SNX3, EMC4, AP3S2, PSMD1, NCBP2AS2, SELENOK, WIPI2, PRADC1, PEX11B, RAB22A, HBS1L, UBQLN4, SPRYD7, FIZ1, MMP24OS, SDHAF2, UBE2L3, CLPTM1, METTL2B, TADA2B, KAT14, KCMF1, LRRC57, ANAPC11, ZMAT5, PLPBP, UBE2K, NDUFB9, TTL, THAP4, COPS7A, TOMM20, UQCRB, LAMTOR5, ISCA1, SUCLG1, SUMO1, HNRNPH2, GON7, COPE, DGCR6L, UBE2Q1, SLC35B1, DFFA, KAT2B, MRPL54, PSMC5, CWC15, UPRT, FAM199X, SNRNP35, SPAST, ATMIN, VCF2, SUMO3, POP4, MRPL57, SPCS2, COPS6, DCTN6, AK3, FUNDC1, NARS1, GABARAPL2, VTI1B, MRPL40, XPR1, EBAG9, ELOB, TBC1D7, COPS5, FAM32A, OAZ1, LCMT1, ATP5F1E, MAP3K13, UBE2B, LAMTOR2, TSN, NDUFA12, TOX4, PSMB7, GHITM, SDHAF3, MTRF1L, MRPL1, PSME3IP1, PALS1, UQCC4, SAR1B, PSMB5, GPS1, HINT2, OAZ2, RAB11B, LIAS, PTPMT1, NTAQ1, COX14, MRPS22, ACTR1A
Column: 41598_2019_54288_MOESM5_ESM.xlsx-Common_Genes_GC_0_2_subsets-GTEX
Caption: tissue data sets. The data underpinning this plot can be found in Supplementary Table **S4**  Supplementary Table S4

Genes (103): ATG13, C1orf50, TXNL4B, DNAJA2, ACOT8, NDUFA7, NDUFS2, MECR, EPN1, ARFGAP2, AK3, IDH3G, CHCHD4, MRPS5, SMDT1, MTIF3, MPND, DESI1, DCTN2, DNAJC7, EIF5, LRRC28, UBE2F, C19orf12, RNF167, WIPI2, RPUSD3, LONP1, USF2, PSMC5, EIF4H, ADCK1, SLC25A11, MTRF1L, DDA1, SGTA, SELENOK, SLC25A44, MFN2, TOX4, PMPCA, ARFRP1, UBL7, FBXW5, NFKBIB, VPS4A, SURF1, DCAF11, UQCR11, USE1, NFS1, AGPAT3, VPS37A, BSDC1, NMT1, NDUFAF1, CLPTM1, GNPTG, STUB1, SRA1, UBB, COX4I1, PRADC1, SMG5, PEX16, HARS1, SNX3, C9orf78, NDUFS7, EIF1, NSFL1C, RNF10, NAPA, MED9, NDUFB8, HMOX2, SMIM12, RPS19BP1, TIMM21, OTUD5, RTCA, C19orf25, BORCS6, WASHC3, SNRNP35, PPID, COPS5, LIAS, VTI1B, UBE2B, POLR2E, AP3D1, MAP2K2, SUPT6H, SUGP1, COX11, GSK3A, NIT1, ACTR1A, MAP2K5, SLC25A26, NDUFV3, NDUFV1
Column: 41598_2019_54288_MOESM5_ESM.xlsx-Common_Genes_GC_0_2_subsets-PCAWG_1
Caption: tissue data sets. The data underpinning this plot can be found in Supplementary Table **S4**  Supplementary Table S4

Genes (540): PIGK, CALCOCO2, PPP2R5E, GDE1, NAXE, KGD4, CHCHD4, NFU1, SUMF2, POP7, ETF1, BABAM2, MRPL22, IER3IP1, MRPL21, OPA3, DNAJC24, WDR45, REPIN1, MTRR, NDUFS7, PLPBP, LAMTOR2, ARPC1A, HNRNPAB, ERP44, ARL5A, PSMD13, HDAC6, EDEM3, NUDT19, PPID, METTL15, TBC1D23, MRPL20, NDUFS4, DAP3, COX11, TIMM8B, TCAIM, MTLN, NMD3, UBA3, TMED10, RIOK3, RAB4A, RTCA, DNAJC15, POLR2L, NAA50, RAD23B, MRPL28, CHMP2A, IARS2, MRPL34, CHCHD1, UQCRB, SYAP1, R3HDM2, VCP, TARS1, LTN1, GALK2, NIT2, TRAF7, UBE2L3, ZNHIT1, BOLA1, SDF4, APIP, GADD45GIP1, UFD1, SLC25A11, LRRC28, ELP4, GPKOW, UBQLN1, BECN1, RWDD1, ATP5MF, NDUFA10, RAB2A, UCHL5, CCT8, RPS6KB1, GET4, CIAO2B, BCL7B, PEX26, PEDS1, C1D, CBR4, SUMO1, NDUFAF8, MAP2K5, MED8, EIF4H, NEDD8, STRAP, LRPAP1, SMIM26, RPL7L1, MRPL23, AK3, MAPKAP1, XTBD1, PRKAG1, SEC22B, IMMT, PRKRA, PSMB6, PSMD12, UBE3C, PGPEP1, SF3B5, PSMA2, PI4K2A, STOML2, FAM8A1, COA6, RRAGA, GORASP1, GFM1, UQCR10, UFM1, PTGR3, NANS, PSMB4, DNM2, YIPF3, CLPTM1, ERGIC2, TMX3, EIF3K, COX7C, CCDC47, MRPL27, ATP5F1C, MRPL19, TMEM205, ERCC1, EMC8, MALSU1, RAB14, NDUFS3, ANKRD17, CRELD1, AKR7A2, NAA60, NDUFA7, COX4I1, PEX13, PSMD8, ATOX1, SLC38A2, AKAP9, DLST, TMEM230, ECSIT, ZMPSTE24, DCTN2, PSMC5, COX6B1, UCK1, MRPS30, CLPX, PIGT, TIMM17B, GLRX5, SEL1L, SMG5, ABCE1, MRPS35, PPP2R2D, PSMA3, NDUFB5, ANAPC11, KLHDC10, IDH3G, HDGF, NDUFV2, EDF1, PGAM5, TMUB1, GSPT1, SNX13, PANK3, TBCA, FASTKD4, HINT1, NAP1L4, BOLA3, PSMD1, JAGN1, GPN3, PFDN1, PA2G4, GLO1, ZFP91, ACAD9, SERINC3, COX5B, THAP4, RALBP1, CLTB, NDUFS6, SMIM10L1, NUTF2, UBE2K, FIS1, PSMA1, PSMC3, NDUFB7, SSR3, MGAT4B, TTL, TMEM41A, C1QBP, CEBPZOS, EIF4G2, PCGF5, GART, UQCR11, LARP4, IMP4, GHITM, SLC35E1, PMPCA, SCYL2, USE1, MMADHC, NARS2, GPI, PPP1CC, BAG1, XIAP, CAPZA2, COPG1, UQCRFS1, RAB1A, SLIRP, NDUFV1, TMEM59, ZFYVE1, TMEM120A, MRPS18A, EMC3, NDUFA9, NAPA, SEC13, HAGH, NELFB, NDUFS2, PRELID3B, RABAC1, NMT1, VPS37A, BCKDK, UBE2A, NDUFB4, ANXA7, RMND5A, MRPS27, NDUFA2, GOLPH3, MTRF1L, RDH14, POMP, ISCU, MRPL37, NDUFA3, EIF2S1, SELENOK, TIPRL, TIMM17A, METTL2A, TXN2, UBXN4, EPN1, MRPL16, DHRSX, OSBP, TMEM258, ELAC2, C5orf22, H2AZ2, ALS2, DESI1, KXD1, RAB21, CLASP1, TIMMDC1, BABAM1, ATP5PD, LAMP1, USP38, ATAD1, HAUS2, NDUFA12, SPCS1, CHUK, MRPS2, ABCB7, TRPC4AP, MSRA, MICOS13, GNPAT, FBXO28, RTF2, COQ5, DPH3, MRPL2, MLF2, COQ10B, ACOT13, FLAD1, DMAC2, CAPNS1, ATP5PB, ATP5MK, PLA2G12A, PSMA7, SNRPD3, ECH1, ACOX3, NDUFC2, TUFM, GRSF1, DAD1, UEVLD, EIF5A, EEA1, MRPL51, MRPL30, ELOA, PSMD7, MRPS10, TPI1, NSMCE2, HUS1, MRPS18B, TMED2, SUCLG2, GLYR1, MRPS7, DERL1, POLDIP2, CELF1, DNAJB12, LTAP1, COMT, IAH1, CHPT1, TBC1D7, MTIF3, AP3D1, KIF5B, NDUFB8, COMMD1, NDUFB10, VPS28, SPAG7, COX14, GRPEL1, RRP8, CYB5B, HAX1, LRRC57, VPS29, VRK2, RGP1, ROMO1, MRPS22, FBXO22, UBL5, UQCRQ, FNTA, COG4, WWP1, CSNK1A1, RERE, PSMC4, MZT2B, GFER, THOC7, HCCS, ATP5F1D, RPP14, RNF10, ESD, NDUFA6, PDCD6IP, OSBPL9, MRPS5, GUCD1, PSMB3, CYC1, ARF1, MRPL41, ATE1, ATP5MJ, DNAJA2, HADHA, NDUFA11, MRPS24, EIF2S2, PSMC2, ELOB, RSAD1, PPP2R1A, MCTS1, PSMB5, PSMB7, NDUFB11, EIF3J, DNAJC16, TIMM29, GRINA, PRDX3, TPRG1L, UQCRC2, PAIP1, ARF5, FEM1C, SLC25A3, PPM1A, SEC16A, STUB1, PSMC6, TOMM22, SCAMP3, PSMB1, NDUFA1, LSM4, NDUFAB1, MTDH, EFR3A, AKT1, GOLGA2, PSMA5, MRPL55, YME1L1, HMCES, SLC9D1, TRIAP1, SMIM20, PPP4R2, NDUFS8, NSFL1C, GPAT4, UBL4A, RNF5, CHCHD2, TOMM40L, EI24, ERAL1, SEC24B, TMED7, UGP2, ASNSD1, MRPL13, ARIH2, ILRUN, PLEKHA3, TCEANC2, DUSP3, ATP5MC2, IDH3B, C19orf53, SNAPIN, LYRM1, SNX3, COA4, RB1, MRPL44, EIF2AK1, RER1, MKLN1, SURF1, BLOC1S1, SDHC, ATP5MG, RAB7A, RTCB, RC3H2, HYCC1, FAM120A, HIKESHI, JOSD2, INTS12, NT5DC1, FAABTP, UBE2H, KPNA6, TFG, PARK7, PPP6R2, APOOL, DHRS4, CLPP, MCUR1, COPS6, VPS13A, MRPL24, TMEM126A, PSMB2, FAM20B, COPS5, RNF181, NDUFA13, MCOLN1, SKIC3, NOMO2, AURKAIP1, MARK3, HDHD5, UBE2M, UBXN2A, TOR1AIP2, COX8A, EMC7, SNRNP27, MRPL57, DCAF8, SERBP1, UBE2W, CEP104, CNIH1, ATP5ME, ISCA1, CDC37L1, ATPAF2, MAP2K2, GOLIM4, ATP5PO, RNF103, STAU1, NDUFB6, MRPS34, WDR26
Column: 41598_2019_54288_MOESM5_ESM.xlsx-Common_Genes_GC_0_2_subsets-HBM_1
Caption: tissue data sets. The data underpinning this plot can be found in Supplementary Table **S4**  Supplementary Table S4

Paper: PMC6884504 (part 2 of 2)
